Gene lists read by software from the paper's tables and supplementary files (Rummagene). Names were converted to human gene symbols, whatever the organism studied; row order is not kept.

Genes (84): CDC42BPB, ORMDL3, NOM1, TNFAIP8, TRAF3, PTPN22, HYDIN, S100A10, GSDMB, DTNBP1, IMPDH1, XKRX, MGME1, TNPO3, PPP1R1B, RHOC, ATP8A1, PPM1J, TRPM1, RSBN1, PNLIPRP3, VRK2, TBX3, TCHHL1, TNIP1, BCL11A, SGCZ, JARID2, ZNF839, TCHH, TM9SF4, DSTN, HS6ST1, NME7, CCNG1, GRB7, SND1, ST7L, S100A11, THEM4, HRNR, RPS14, SHISAL2A, TEX261, CRNN, ERBB2, FAN1, PNLIP, ABCF2, NUDCD2, KCP, BFSP1, GRXCR1, DCLRE1B, RPTN, LEP, ZPBP2, LMBR1, TCOF1, ANXA6, CHPF2, MTMR10, SHISA3, RCOR1, PGAP3, HMMR, CDK12, RRBP1, MIEN1, SNRPB2, NEUROD2, LRRC3C, AMN, CC2D1B, UBE3C, TACC2, RORA, PHTF1, DNAJB6, IRF5, PNLIPRP1, AP4B1, SNX5, IKZF3
Column: ANA-90-455-s004.xlsx-Supplementary_Table_1-Supplementary_Table_1_Genes_with_Direct_Genomic_Evience_seed_genes_in_Early_Onset_Myasthenia_Gravis
Caption: identified for EO and LO myasthenia gravis using Priority Index (Fig 1; Supplementary Tables **[Link]**)  Table S1. Genes with Direct Genomic Evience (seed genes) in Early Onset Myasthenia Gravis  Click here for additional data file

Genes (26): RBPMS, PRKDC, AP4B1, AP4E1, KANSL2, NDC80, SLC39A10, TERF1, MDFI, BUB1B, PSMD4, GRB2, BUB1, CDC73, TERF2IP, FNBP1L, TINF2, DCLRE1B, MYC, TP53, POT1, AP4S1, AP4M1, TMEM17, EZH2, TERF2
Column: ANA-90-455-s002.xlsx-Supplementary_Table_5-Supplementary_Table_5_Genes_shared_between_LO_and_EO_in_the_Top_1_of_Disease_Relevant_Genes; ANA-90-455-s002.xlsx-Supplementary_Table_5-Unnamed_2
Caption: identified for EO and LO myasthenia gravis using Priority Index (Fig 1; Supplementary Tables **[Link]**)  Table S5. Genes shared between LO and EO in the Top 1% of Disease Relevant Genes  Click here for additional data file

Genes (36): PAG1, MRPS28, BCOR, S100A13, ZBTB10, CTLA4, ST7L, NIM1K, CD28, PPM1J, RSBN1, GMDS, AP4B1, TNFRSF11A, DCLRE1B, PEX2, PHTF1, ICOS, NPC1, TIAM2, CABLES1, TBCK, HEY1, RBBP8, XKR9, RIOK3, MAGI3, CYP20A1, NRP2, SEMA5A, FAM117B, LACTB2, SLC35D4, PTPN22, RHOC, RAPH1
Column: ANA-90-455-s001.xlsx-Supplementary_Table_2-Supplementary_Table_2_Genes_with_Direct_Genomic_Evience_seed_genes_in_Late_Onset_Myasthenia_Gravis
Caption: Table S2. Genes with Direct Genomic Evience (seed genes) in Late Onset Myasthenia Gravis  Click here for additional data file

Paper: PMC8581766
